Paper: PMC11532482
Gene lists read by software from the paper's tables and supplementary files (Rummagene). Names were converted to human gene symbols, whatever the organism studied; row order is not kept.

Column: main.nxml-Table_2-Gene_name1
Genes (11): OCLN, CASP3, HSP90B1, SOD2, HSPA8, TJP1, HSPA5, SOD1, DDIT3, GPX1, CAT

Column: mmc1.xlsx-Table_S1-Table_S1_The_sequence_of_primers_used_for_qRT-PCR_validation
Genes (7): DNAJB9, ATF3, PDIA6, ATP2A2, HSP90AA1, PDIA4, HYOU1

Column: mmc1.xlsx-Table_S3-Unnamed_1
Genes (537): RPH3AL, CSRP1, WNK2, CACNG3, SLC25A33, SLC35G1, SLC22A3, GABRA4, CNNM2, ATP6V1G3, NCOA1, LDAH, HEYL, TMEM156, CKAP2, ADCY9, BLTP2, ARF4, ERBB4, GPHRB, SGK3, SIK3, PDE9A, PAPSS2, SLC13A2, ADSS1, WIZ, CACNB4, FILIP1L, CAB39, ACAT2, MGAT5B, SPACA1, ATP2A2, GFRA1, SREBF1, SOCS2, HTR7, GRTP1, FAM163B, CIP2A, HS3ST1, TOP2A, TFPI, ADRA2A, COQ10B, TMEM186, CDK1, DGKB, TENM4, IGF2, MYRF, FABP7, CBX7, SRGN, TPD52L1, PITPNM3, OTOA, IGF2BP2, PASD1, TINAG, SHISA9, THSD7B, HNF1B, BCL2L15, CRELD2, CIAPIN1, GMFB, RBP7, RXRA, GLRA3, GJA8, TGFB2, CABLES1, EPB41L4A, CLDN2, IMPA1, KLHL5, ITGB8, FBXW7, TC2N, SNTG2, BRINP2, PNOC, WDR1, PLS1, PEMT, PNKD, ARMC7, AHCYL2, LAMA5, ABCA3, ACOT12, CHL1, CFAP69, PGD, RGS22, HYOU1, FBXL3, ADNP2, KNG1, LY96, MND1, EPHX1, VAC14, MAEA, OPCML, SGK2, HOXD3, MTMR9, ACADSB, ATP2B2, PLB1, PLAC9, GALNT8, DAZL, MACC1, EPB41L3, TNRC18, CANX, MMP11, MCTP1, SEC61B, DSCAML1, AQP8, FBXO31, HSP90B1, ATP8B1, SARAF, ATF3, BCL6, DOCK3, RFX4, CPS1, MDGA2, CPM, SAA2, FLVCR2, NEK11, ALDH1A1, BCO1, CHRNB4, MRPS6, EEF2, RAB8B, EPS15, XKR9, ECT2, NOXO1, SHH, OCA2, AMN, DCXR, NCEH1, BCAS1, R3HDM2, GGT1, STEAP3, SLBP, TP53INP1, MGAT4A, NPNT, CCSER1, TBC1D7, UGP2, FGFRL1, XKRX, LIMD1, STIM1, FABP1, ADGRG6, HPGDS, PDIA6, PTCHD4, MAP4K4, HTR1D, ANKS1B, LRMDA, STX1A, ADCY7, B3GNT5, NKAIN1, NCKAP5, LAMA2, ITGBL1, DAPK2, TRPC4, LHX9, COL5A1, ST6GAL2, GUCY2C, SLC7A6, ZFPM1, ZZEF1, HSPE1, CNTNAP4, KRTCAP3, NSDHL, SQLE, ZCCHC7, CLDND1, GLI2, GRIK4, MTSS1, BUB1, PDP2, IGF1R, SMTN, SEC61G, HEPACAM2, DHCR24, NETO1, P2RY1, GCHFR, LYZ, GNA12, TSNARE1, LSAMP, DUSP16, RBP2, ME1, MYO18A, CMBL, DYNLRB2, HMGCS1, EYS, GPR160, FUT4, DNAJB9, HMGCR, OPRD1, NCKIPSD, HSPH1, TFEC, DSE, FGFR2, SGIP1, RBFOX2, TMPPE, TBC1D2B, GRIN2C, OIT3, DCTD, VASH1, BCOR, FDFT1, YPEL1, SAR1B, TTK, ZFAND2A, DYSF, COMP, GREM1, FASN, SCNN1B, CASZ1, KANSL1, TTC27, NR4A3, NPSR1, TANC2, CD7, RGS2, MGST1, NDST2, PLPP3, FAM3C, KIZ, MYO6, WDR72, PHLDB1, CYCS, SOCS1, DCK, COL18A1, ADORA1, GATA6, ALG12, SLC38A2, FKBP5, ATP5MJ, STOM, ENPEP, KCNJ15, MACROD2, PGPEP1L, NPY2R, CISH, GRM7, NEURL1B, TOX, MLC1, HTR2C, TXNRD1, FABP2, CLBA1, NF2, GORASP1, IFT140, TSPAN8, EHHADH, ST6GALNAC1, PMM2, GMPPB, EXO1, SUSD4, UGDH, ALKAL1, TMEM266, MRPS21, SFT2D1, AK2, NQO1, FPGS, SCUBE3, SLC6A5, DDX3X, DNAI1, SLC35F3, COMTD1, RALGDS, PTPRU, TBX5, TMEM140, CDHR4, BCL11A, CELSR3, FAM3B, GAD2, LGALS3, IGFBP2, PIK3C2B, HS6ST3, MSMO1, NDRG1, NRF1, KRT20, FRMD1, PCF11, FOXP1, KLF6, APOLD1, DIAPH3, STARD5, PFKP, CA7, PLCD1, MAPK13, ALAS1, SLC51B, MEF2D, SSUH2, GPD2, RBM44, ATF7, GABRG3, SMC1B, CDH8, PECR, TAF15, ALDH9A1, CEP164, SIN3A, B3GNT2, PLCD4, TESMIN, SLC35F5, RHPN2, MEIS1, SPIC, BIRC2, MRTFA, C1QTNF12, UNK, SLC25A21, CXCR4, CHST11, HHAT, CHP1, NGEF, SPATA16, ITPR1, STC2, SMG6, KCNC2, CRACR2B, HSBP1L1, HSP90AA1, CIITA, PDZK1, PDLIM4, COL9A1, CNTN1, DTHD1, PTPRG, GDPD5, ZNF687, CDH23, LDHA, CTXN2, NDC1, LIPA, ACLY, ABCB11, CCDC60, FGFBP1, FAM53A, FGFR4, NMI, CRACD, CACNA1H, GTF2A2, TAFA4, PDE7B, HEMK1, KIF11, MDH1, DYRK2, TM4SF4, PDHB, IPO13, CTDSPL, EYA4, HSPD1, FAM124A, ANK3, SAMD11, CLTCL1, CASP7, FOXP4, KIF20B, TNS1, ZBTB16, YIPF7, AGR2, CDH17, ATP1A1, CADPS2, LRRN2, PCK1, OAF, CD5, RNF138, RFK, PAX7, ST3GAL3, KLF13, GRIN3A, ECE1, DNER, PACS2, UFM1, NSMCE1, GIT1, SMIM5, SPACA9, CIRBP, NDUFAF1, TSHB, WNT7B, SLC9A3, TOPAZ1, NUDT1, STOX2, KY, MMP7, ACVR1C, PTPRF, DGKI, DDC, HYKK, GNAL, CLIC6, GPR155, KCNH7, EEF1D, NARF, PTCHD3, SCIN, PHACTR1, GCH1, TMCO4, SIL1, F13A1, CAPZA2, RELL2, NTN1, PTPRZ1, RETSAT, SLC38A10, TBX3, FAAP24, SLC12A1, ITGA6, KPNA2, KIF15, ZFHX3, ASPN, AGMO, PDK4, PKD1, MRPS11, YIPF5, ST3GAL5, DBX2, FAM177A1, PDZRN4, SDCBP2, RAI1, SLC26A8, PDIA4, NDUFB6, HSPA8, NUSAP1, PVALB, FBXL16, SLC13A4, ZNF609, PDE3A, AACS, GNPNAT1, CDO1, NEGR1, SI, GRIK2, SLC5A1, CADM2, GM2A, MEX3A, CCNI, SLC9D1, UNC5C, ARRDC2, DLGAP3, TRPM3, CASP6, NECAB2
